Source: Rummagene, which extracts columns of genes from supplementary tables. Genes are given as human symbols even where the study used another organism, and not in the table's order.

Genes (36): AKAP9, ARHGAP15, ATP5PD, ATXN7L3B, C6orf62, CCDC91, CEBPZ, CENPC, COPS8, CYTH1, DBF4, DCAF5, DDX17, DENND1C, DHX15, GMCL1, GMIP, JMJD6, KARS1, MLF2, MRPS21, PCGF5, PITPNB, RAN, SAE1, SCAF11, SCML4, SMARCC1, SMG1, SNX2, SRSF11, STX17, TMED10, TRAT1, VDAC2, ZC3H6
Column: 41698_2025_1236_MOESM1_ESM.pdf-814-TRAPPC4

Genes (36): APEX1, ARAF, BCCIP, CASP3, CLK1, COPA, DCAF8, DCK, EVI2A, IARS2, IL21R, IVNS1ABP, KIAA1191, KPNA3, LIX1L, LMBRD1, MRPL20, MYLIP, NDUFC1, NSRP1, PHF20L1, PIK3CD, PKN1, PSMD6, RABIF, RWDD1, SPAG9, STT3B, THOC3, TMEM131L, UQCRFS1, USO1, UTRN, VPS4B, XRN2, ZNF800
Column: 41698_2025_1236_MOESM1_ESM.pdf-815-MAX

Genes (34): ANKRD11, ARAP2, ARHGAP45, CEP85L, CNOT8, DDB1, EFR3A, FNBP4, GK, IST1, MRPL55, NDUFB1, NELFCD, NKAP, NSL1, OSTC, PLEKHB2, POP5, PUM2, RAB11A, RAB6A, RCN2, SINHCAF, SIVA1, SMPD1, SRP68, SSB, SUMF2, TNFAIP8, TXNDC17, UBA2, UFL1, WBP2, ZNF721
Column: 41698_2025_1236_MOESM1_ESM.pdf-816-ANXA2R

Genes (34): ABT1, BCL2A1, CEP350, COPS3, COX6C, CPNE1, DCP1A, DENND2D, EAPP, FAAP20, IMP3, IPCEF1, KMT2E, LAGE3, MED10, MX2, NCK1, NCOA4, NOB1, NUFIP2, POLE4, PPHLN1, PRKX, RBM33, RNF145, SAT2, SECISBP2L, SELENOF, SENP6, SNRPD1, TIMM10, TIMM13, UROS, YTHDC2
Column: 41698_2025_1236_MOESM1_ESM.pdf-817-LCMT1

Genes (33): ARCN1, ATP6V1G1, ATXN2L, BAZ2A, BZW1, C1orf52, CCT3, CNOT4, CREB1, DRAM2, FNTA, GMPS, GSK3B, MED4, NENF, NIFK, NUB1, PBRM1, PCM1, PCNX4, PDE7A, PET100, PPP6C, PRKACB, PTPRCAP, RRP1B, SDHD, SERBP1, THOC2, TIMM9, TMEM259, TTC14, UFM1
Column: 41698_2025_1236_MOESM1_ESM.pdf-818-TRIM4

Genes (36): ARHGEF3, ARID4B, ATAD1, BNIP2, CDC26, CDC40, CUL5, EIF4G1, FAM120AOS, FASTK, FUNDC2, FYN, GNL1, KCNA3, MAF1, NSD1, PDCD7, PGLS, PRKCQ, PSPC1, PUM3, RFC1, RNF11, SEC31A, SNRK, SNRPB2, SNRPE, SRSF1, SYNE1, TLK1, TMEM106B, TMEM134, U2SURP, VPS26A, VTI1B, ZNF644
Column: 41698_2025_1236_MOESM1_ESM.pdf-819-CYP20A1

Genes (36): ANAPC13, BOD1L1, CDK12, CRLF3, DNAJC8, GHITM, GOLGA4, HBS1L, ICA1, LAMTOR3, MAPRE2, NBDY, NLRP1, NR3C1, NSMCE1, PPP4R3B, PQBP1, PRDX6, PRKCSH, R3HDM2, RBM6, RILPL2, SDF2, SHISAL2A, SPOP, SRPRA, SRSF3, STAT5A, TATDN1, TBC1D4, TPRKB, UBL3, USE1, XRCC6, YWHAE, ZBTB25
Column: 41698_2025_1236_MOESM1_ESM.pdf-820-GLTP

Genes (35): AGPAT5, ARID4A, BORCS5, CHMP3, CTBP1, ERAP2, INTS10, KDM4C, MORF4L2, MYC, MYG1, NFATC3, NGLY1, NUDT4, NUP50, OXCT1, PFKFB3, PIM3, PNP, PRP4K, RAB9A, RASA2, RB1, RBM23, RNF113A, RSBN1, SLC25A32, SLC25A36, SLC39A8, SMIM20, SMU1, UBALD2, UBTF, WBP11, ZNF277
Column: 41698_2025_1236_MOESM1_ESM.pdf-821-LTA4H

Genes (35): ARIH1, ASH1L, BBX, BZW2, CCDC66, EGR1, EIF1AY, ERGIC2, GADD45A, H1-3, IFT57, IPO7, LONP2, NCBP2, NOLC1, NXT1, POLR2L, PPP1CC, PPWD1, RPS17, RTRAF, SFXN1, SLC1A5, SLC25A46, SPTY2D1, SRP54, STIM1, TMEM18, TOX, TZMP1, URI1, USP14, ZFAND1, ZNF148, ZNF622
Column: 41698_2025_1236_MOESM1_ESM.pdf-822-SESN1

Genes (35): ADSL, CFD, DCN, FABP1, H1-4, HBB, HSP90AB1, HSPD1, IFITM3, INTS6, MT-CO1, MT-CO2, MT-CO3, MT-CYB, MT-ND1, MT-ND4, PHGR1, PRPS1, RGS1, RNF19A, RPL19, RPL3, RPL7A, RPL9, RPS3, RPS3A, RPS7, RRM1, S100A11, SGK1, SRSF7, TBPL1, TXNIP, UBE2G1, ZG16
Column: 41698_2025_1236_MOESM1_ESM.pdf-823-DDIT3

Genes (36): ANXA1, CALM1, CCR6, DDX3X, DNAJA1, EEF1A1, EEF1B2, IL7R, IRF1, ITGB1, JUNB, MT-ND2, NACA, NIBAN1, NOSIP, RORA, RPL10, RPL11, RPL13, RPL14, RPL18, RPL29, RPL30, RPL32, RPL5, RPS13, RPS14, RPS23, RPS27A, RPS6, S100A4, S100A6, SKIL, SYTL3, TAGLN2, UBC
Column: 41698_2025_1236_MOESM1_ESM.pdf-824-DDX5

Genes (33): CD2, CD44, CREM, DPEP2, DUSP4, DYNLL1, ELK3, EZR, FOSB, FXYD3, HSP90AA1, HSP90AB1, IL32, MT-ATP6, PDCD4, PDE4B, PTMA, RBPJ, RPL15, RPL18A, RPL23A, RPL26, RPS17, RPS18, RPS2, RPS24, RPS29, RPS5, RPSA, RUNX3, TNFAIP3, TNFRSF18, YWHAZ
Column: 41698_2025_1236_MOESM1_ESM.pdf-825-RPL10A

Genes (31): AHNAK, ANKRD28, BTF3, BTG1, CCL20, CD53, CD74, CXCR6, DDX24, EIF3E, EIF4A3, FURIN, IER5, IQGAP1, LMNA, NASP, NUCLEOLIN, PDE4D, POLR2L, RPS10, RPS12, RPS15A, RPS4X, RPS9, SAMSN1, SRGN, SYNE2, TNFRSF25, TUBB4B, UBL5, VIM
Column: 41698_2025_1236_MOESM1_ESM.pdf-826-MYL6

Genes (34): ACTB, ACTN1, ANXA2, ARHGDIB, ATP5ME, BATF, CAPG, CCDC107, CEMIP2, CLIC1, CTSH, DENND4A, EEF1D, EIF3J, FAU, FTL, GYPC, HLA-B, HNRNPAB, HSPA8, IDS, KLF6, MT-ND3, MYADM, NPM1, ODF2L, PPIA, RPL24, SELL, SPOCK2, STK17B, TNFSF8, TOP1, TPM4
Column: 41698_2025_1236_MOESM1_ESM.pdf-827-LGALS1

Genes (35): AAK1, ACTN4, ADGRE5, ATP5F1E, BHLHE40, BRD2, CDC42EP3, CFL1, CKB, CNOT6L, CRIP1, CYBA, EFHD2, ENTPD1, GLIPR1, GLS, GNG2, GPR183, H3-3B, HLA-DRB1, JUN, LRRFIP1, MCL1, NUCB2, PTPRC, RACK1, RIC3, RNF213, RPL22, RPL38, SLC7A5, SOCS3, SRSF2, TCF7, TPT1
Column: 41698_2025_1236_MOESM1_ESM.pdf-828-GSPT1

Genes (33): ARL6IP5, BIRC3, CALM2, CASP8, CD7, CDV3, DUSP16, EIF2S2, EIF3A, EIF4G2, HINT1, HLA-A, IFI44, IRS2, KDSR, LGALS3, NOP53, PSMA7, RBM39, RPL12, RPL21, RPL35A, RPL4, SH3BGRL3, SON, SP100, SPINT2, SUB1, TMSB10, TNFRSF4, TNFSF13B, TUBA1B, TXK
Column: 41698_2025_1236_MOESM1_ESM.pdf-829-IFITM2

Genes (35): ANP32B, ARIH1, ATP2B1, BZW1, CRYBG1, CXCR4, DEK, ERP29, EVI2A, FCMR, FLNA, GBP5, GOLGB1, GPSM3, IL18R1, JPT1, LCP1, LDHA, LIMD2, LUZP1, MAP1LC3B, NAMPT, NDFIP1, PARP14, PMEPA1, PRDX1, PRRC2C, RIPOR2, SARAF, SEC14L1, SFPQ, SLC38A2, UBB, YWHAE, ZFAND5
Column: 41698_2025_1236_MOESM1_ESM.pdf-830-FAM107B

Genes (33): AMD1, ARID4B, ATXN1, CD58, CD96, COX17, COX7B, CST7, DNAJB6, EIF3F, EMB, GZMA, GZMM, HNRNPA1, IFI16, IL2RB, INTS6, ITM2A, JUND, LDHB, NOP56, OTULIN, PFN1, RAC1, SNRPG, SPTY2D1, TANK, TPM3, TSC22D3, TSHZ2, YME1L1, ZFP36L1, ZNF267
Column: 41698_2025_1236_MOESM1_ESM.pdf-831-CD83

Genes (36): ARMH1, ATP2B4, B2M, CAST, CCND2, CCR4, CFLAR, DDX21, EMP3, ENO1, ERN1, FHIT, G3BP1, HERPUD1, HSP90B1, JAML, KLF2, LTB, MBNL1, PSME1, RAP1B, RGCC, RIF1, RNF19A, RPL31, RPL6, RPL8, S100A10, SMAP2, STK17A, TLN1, TUBA1A, YWHAB, ZC3H12D, ZFP36, ZNF331
Column: 41698_2025_1236_MOESM1_ESM.pdf-832-HSPA5

Genes (35): ABCF1, CCND3, CH25H, CKLF, COPB1, DNAJB1, FUS, GPR65, GPRIN3, HEXIM1, HSBP1L1, IL2RA, IL6ST, MACF1, MCUB, MESD, MYBL1, NEK7, PIK3IP1, PLIN2, PRPF38B, RAB8B, RPL7, SAT1, SH2D2A, SQSTM1, SYTL2, TAB2, TLE5, TLK1, TOX2, TXN, WNK1, YPEL3, ZBTB1
Column: 41698_2025_1236_MOESM1_ESM.pdf-833-SLTM

Genes (35): AKAP9, ANXA5, ARID5A, BCAS4, CDKN1A, ELOB, EML4, FOXO1, GBP1, HNRNPA2B1, IER2, LPXN, MYO1F, NDUFA1, NDUFA3, OAZ1, PFDN5, PFKFB3, PHLDA1, PLAC8, PMAIP1, PNP, PPP1R15A, RNF149, ROMO1, RPL37A, SAMD9L, SLIRP, SNX9, TLE4, TNFRSF1B, TPI1, TYMP, UBE2S, VAMP2
Column: 41698_2025_1236_MOESM1_ESM.pdf-834-RPS4Y1

Genes (36): BACH1, BRD9, C21orf91, CCNI, CITED2, COX6A1, EIF3D, EIF3K, GTF2B, HSPE1, ICOS, IL2RG, KDM6B, KRT18, KTN1, MAPKAPK2, NDUFS6, PAK2, PARP8, PDCD1, PLEKHA2, PRR5, RASGRP1, RHEB, RPS6KA3, SEC61B, SFXN1, SNRPN, STAM, STING1, TAP1, TES, TUT7, UFM1, VPS13C, YPEL5
Column: 41698_2025_1236_MOESM1_ESM.pdf-835-SMDT1

Genes (34): AHR, ANKRD55, ARPC2, CALR, CERK, DDX46, DIAPH1, EBPL, FOSL2, HELZ, JMJD1C, LFNG, MED13, MYO1G, NFE2L2, NHERF1, NICOL1, PDCL3, PIM1, PIP4K2A, PSME2, RBM25, REEP3, RELB, RGS10, RNASET2, RPS21, RPS26, RUNX2, SESN3, TFRC, TUBA1C, TXNDC17, YAF2
Column: 41698_2025_1236_MOESM1_ESM.pdf-836-HSPH1

Genes (34): BDP1, CCNG2, CCT5, ELOVL5, ETF1, ETS1, FAM133B, IFITM1, MAL, METAP2, NAA50, NFKB1, NUFIP2, PERP, PGK1, PNRC1, POMP, PPP1R10, PRP4K, PTGES3, RAPGEF1, RB1CC1, RBM5, ROCK1, SLAMF1, SRSF7, STAT1, TAX1BP1, TMA7, TMEM50A, TNIP2, TRAF3, VPS4B, ZNRF1
Column: 41698_2025_1236_MOESM1_ESM.pdf-837-ATP5PO

Genes (34): ACTR3, ATP5MF, CALCOCO2, CHLSN, CIB1, CMTM6, GPBP1, HERC5, HIPK1, HLA-DPA1, HPGD, LRRC8C, LSP1, MORF4L1, NDRG1, NINJ1, P2RY10, PMM2, PRKAR1A, PSMB1, PTBP3, PTPN22, RHOG, RSRC2, SAMHD1, SLC25A45, SSR2, STK4, TCP1, TIFA, TMEM243, UBALD2, UBE2L6, WIPF1
Column: 41698_2025_1236_MOESM1_ESM.pdf-838-RPS25

Genes (35): ALKBH7, ARHGDIA, ATF4, CANX, CAPN2, CBL, CDC37, COPS9, GALNT10, HMGB1, KIF5B, KMT2E, LY6E, LYAR, MALT1, MTHFD2, NABP1, PCBP1, PRNP, PTK2B, RHOF, RSRP1, SIRAL2, SRSF11, STAT3, SYAP1, TAPBP, TENT5C, TGFB1, TRIM22, TTC32, UBE2K, VCP, XRCC5, ZNF394
Column: 41698_2025_1236_MOESM1_ESM.pdf-839-EIF5

Genes (36): AREG, ARF4, ARL6IP1, BMAL1, C1orf56, CDC14A, CHI3L2, ELL2, EPSTI1, FGFR1OP2, GALM, HAX1, HLA-DRA, IVNS1ABP, JMY, LDLRAD4, LMO4, MFHAS1, OSTF1, PDLIM2, PHPT1, PIM2, PLP2, PPM1K, PPP1R2, RAD21, RPL35, RPS27L, SELENOS, SERBP1, SERF2, SKI, SMS, SPAG9, TOB2, TRA2B
Column: 41698_2025_1236_MOESM1_ESM.pdf-840-ZC3H15

Genes (34): ABHD5, ADAM19, ARID5B, CAPZA1, CARD16, CHORDC1, CLEC2B, DNAJC1, DNPH1, DYNC1H1, ELF1, FNBP1, GOLGA4, GSTP1, IER3, IL10RA, LEPROTL1, MRPL32, MTCH1, NFAT5, NFKBIA, NR1D2, PBXIP1, PNISR, PRMT2, PSMB9, RGS19, RHOC, SEC61G, SPCS3, TIPARP, TRABD2A, TRAPPC2, TSC22D2
Column: 41698_2025_1236_MOESM1_ESM.pdf-841-CCT6A

Genes (35): ADD3, ADSS2, ARL4A, ARPP19, ATP5MC2, ATP5MK, CAP1, CCDC57, CD37, COX4I1, DYNC1I2, DYNC1LI1, EHD1, FLI1, GBP4, GPR171, HDDC2, HLA-E, HNRNPC, HSPD1, ICAM3, LMO7, MZT2B, PAFAH1B1, PLCG2, PRELID1, PRPF40A, PSMA3, RBM8A, REEP5, TECPR1, TFAM, TTC39C, UBXN1, USP8
Column: 41698_2025_1236_MOESM1_ESM.pdf-842-SMARCA5

Genes (34): ADTRP, ANKRD11, ANKRD17, CACYBP, CAPRIN1, CISD3, CUL3, FCGBP, GABARAPL1, HEXA, HSD17B11, ILK, ISG15, KAT6A, MAGEH1, NHLRC3, PAG1, PICALM, PRKCA, PSMB3, RALGAPA1, RASA2, RYBP, SLBP, STAT4, SUDS3, SUGT1, SYNGR2, TMEM123, TSTD1, WBP11, YIPF5, ZC3H12A, ZNHIT1
Column: 41698_2025_1236_MOESM1_ESM.pdf-843-EIF5B

Genes (36): ATP1A1, BPTF, BTN3A1, BUD31, CD27, CD3D, CD48, CHD2, CHMP7, DDIT3, EEF2, EIF1, EIF3H, FAM120A, FOXN3, GNB2, H2AZ1, IL4R, KDELR2, KIAA0232, NECAP1, PA2G4, PDIA3, PPP1CC, RAB2A, REL, SAR1B, SERINC3, SLC38A1, SPTAN1, ST8SIA4, STAU1, TARS3, THOC3, UBA52, USP47
Column: 41698_2025_1236_MOESM1_ESM.pdf-844-COX7A2

Genes (36): ACAP1, AGO2, AKIRIN1, ANKRD12, ARRDC2, ATOX1, CAB39, CCDC167, CD63, DUSP10, EWSR1, FAM177A1, GNL3, HNRNPU, HSBP1, IDI1, IST1, MANF, NDUFB2, ORAI1, PARL, PIM3, PPDPF, PSMD1, RPL27, SESN1, SLC4A7, SNRPD3, SSR4, TACC1, TAOK3, TNIP1, TXNRD1, UBE2D3, WSB1, YTHDF2
Column: 41698_2025_1236_MOESM1_ESM.pdf-845-PHB2

Genes (35): ANXA6, CCNG1, CEP350, CIRBP, CKS2, DCAF13, DYNLL2, EIF4G3, HCLS1, KCNAB2, KLHL6, LGALS4, LGALS8, LPGAT1, MAP3K2, MRPS6, NAA15, NDUFB7, NOP10, PDCD5, PPP1CA, PPP3CA, PRKDC, PTPRE, RABGAP1L, RPLP0, SERINC5, SLC7A6, SMC4, ST3GAL1, THEM4, TNKS2, UQCR11, VDAC1, WDR43
Column: 41698_2025_1236_MOESM1_ESM.pdf-846-PITPNB

Genes (34): AFF1, AHSA1, ARPC5, ATM, ATP11B, BEX3, C12orf57, C14orf119, CCL5, CDK5R1, CSNK2A1, DNAJA2, FKBP11, ID2, JOSD1, MIDN, NOLC1, PBX4, PPP1R16B, PTTG1IP, RAB11A, RPL7L1, SCAF11, SDF4, SLAMF6, SMARCA2, SRRM1, STK24, SYNCRIP, TOMM20, TRADD, TXNDC15, UBE2B, VSIR
Column: 41698_2025_1236_MOESM1_ESM.pdf-847-IFNGR1

Genes (35): ACIN1, AKAP13, AP3D1, APOBEC3C, ATF3, CCSER2, CLK1, CLTC, COX20, CWC25, HLA-F, HMGB2, HNRNPH3, HPCAL1, IPO7, JAK1, KDM2A, MAST4, MKNK2, MSN, NDUFS5, NFKB2, NRBP1, PPIB, PPP4R2, REXO2, SAFB, SFI1, SHOC2, SQOR, SSR3, TMBIM6, TP53BP2, TUBB, ZC3H13
Column: 41698_2025_1236_MOESM1_ESM.pdf-848-TAGAP

Genes (35): APBA2, ARL4C, CASP1, CCNL1, CNOT1, DOCK8, DPP4, FMNL1, HDLBP, HIVEP1, IRF2, LITAF, MAPK1IP1L, MLEC, MRPL1, NBN, PAXBP1, PAXX, PCNX1, PET100, PPP6C, PSMA5, PSMB6, PUM1, PYCARD, QKI, RAN, RASSF5, SLC9A9, TAF7, TMCO1, TMEM170A, UBXN4, XAF1, YTHDC1
Column: 41698_2025_1236_MOESM1_ESM.pdf-849-CMC2

Genes (36): ADPRM, ADRM1, APLP2, ARL6IP4, BACH2, BICDL1, COMMD6, EIF3G, EIF3L, EIF4E, FAS, GADD45GIP1, GPR155, GRPEL1, HNRNPK, IL27RA, ILF2, MAP2K3, NONO, P2RY8, PACS1, PLEC, SAP30BP, SEM1, SIT1, SNRNP70, SRSF3, TAF1D, TBL1XR1, UBE2G2, USP48, WIPF2, YWHAH, ZC3H18, ZNF281, ZNF609
Column: 41698_2025_1236_MOESM1_ESM.pdf-850-PTEN

Genes (36): ABCC1, ACTR2, ARHGEF6, ATP6V1D, CD82, CTNNB1, DESI2, EIF3I, FXR1, GAK, GIGYF2, KIAA0040, MAGOH, MGAT1, MRFAP1L1, MRPL54, N4BP1, NUP50, OST4, PLCL2, PPP1R12A, PSMC6, PTPN7, RPL36A, S1PR4, SACM1L, SSH2, SUPT16H, TBC1D15, TBC1D4, TM9SF3, TRAT1, UBA6, UBE2A, USP1, UXS1
Column: 41698_2025_1236_MOESM1_ESM.pdf-851-HNRNPUL1

Genes (36): ATP1B3, BAZ1B, BCL2L11, C1orf162, CELF1, CSNK1G3, CYP20A1, DOK2, ENY2, FYRD1, GTPBP4, ICA1, IK, LETMD1, LPP, MIF, MRPL47, MT2A, NIPBL, PPP1CB, PRDM1, PRKAR2A, PSAP, PSMD13, PSMD8, REXO4, RPS6KA5, SH3KBP1, SLA, SLAIN2, SOD2, SPON2, TSPAN5, USP9X, YWHAG, ZYX
Column: 41698_2025_1236_MOESM1_ESM.pdf-852-RNPS1

Genes (36): AIP, APRT, CBLB, CEBPZ, CHD7, CMTM3, COX7A2L, CRK, CTR9, CYRIB, DDX42, DEF6, DERL1, FTH1, GAPDH, HSPA1A, METTL15, MRPL33, NOP58, NUP58, PITPNC1, PSMC4, RAB3GAP1, RBM22, RFLNB, RHOA, SERPINB9, SUZ12, TXLNG, UBE2H, UGP2, VCF1, WAC, WTAP, XPA, ZC3HAV1
Column: 41698_2025_1236_MOESM1_ESM.pdf-853-DCTN2

Genes (36): ACAP2, ATF7IP, ATG3, ATP2A2, ATP6V1F, ATP6V1G1, C19orf53, EIF3B, FAM162A, FBXW2, FGD3, IRF2BP2, LYST, MOB1A, MPRIP, MRPS34, MTDH, MXD4, NDUFA6, NME1, PAIP2, PEPD, PRDM2, PRPF6, PRR13, PSMA4, PSMB8, RAB5A, RASGRP2, RGS2, RNASEH1, SMG1, SNAPC1, TALDO1, WDR45B, WDR74
Column: 41698_2025_1236_MOESM1_ESM.pdf-854-OAT

Genes (35): ADAM10, ARID4A, ATP13A3, BLTP1, CASP3, CCDC12, CDK17, CDKN2D, CFAP68, CISD2, CTSC, EIF1AX, ITM2B, KMT2A, LPAR6, MCFD2, MKLN1, MYH9, NDUFA13, NRBF2, PIGT, PPP1R18, RBM17, RNF166, RRBP1, RSL24D1, SIRT1, SLK, SSBP1, STIM2, TMEM167A, TNFSF10, TRAPPC3, UBE2N, YLPM1
Column: 41698_2025_1236_MOESM1_ESM.pdf-855-TMEM131L

Genes (36): AKIRIN2, ARAP2, BNIP2, C6orf62, CASP4, CD46, DDB1, DDRGK1, DYNLT3, EIF1B, EIF2S1, EIF6, ERF, GBP2, GNB1, HSPA9, JMJD6, LUC7L, MAT2B, MED30, MIER1, NAPG, PDIA6, PHF11, PNPLA8, SAMD1, SAMD9, SRPK1, SURF4, TCF25, TIMP1, TMEM120B, USP12, ZNF207, ZNF302, ZNF644
Column: 41698_2025_1236_MOESM1_ESM.pdf-856-NDUFV2

Genes (36): AKT3, ALOX5AP, APOL6, ARPC4, BFAR, CBX3, CCNB1IP1, DNAJC2, DYNLT1, EIF3M, EIF4G1, FERMT3, HBP1, ISCU, LRRC75A, LYSMD3, MFAP1, MRPL41, NEU1, PARP4, PCF11, PCM1, PER1, POLE3, PPM1G, PTPN1, PTPRJ, RABAC1, RAD23B, RASAL3, RDH11, SMIM26, TRIP11, UHRF2, UXT, ZNF44
Column: 41698_2025_1236_MOESM1_ESM.pdf-857-SETD2

Genes (36): ARF1, ARIH2, BEX4, CCAR1, CDC42, CHCHD1, CIAO2B, CWC27, EFR3A, EHMT1, FBXO32, GIMAP7, HNRNPLL, KCTD20, MYL12B, PCMTD2, PPP4R3B, PUM2, PYCR2, SAR1A, SCML4, SELENOK, SERINC1, SERPINB6, SETX, SNRPB, SOCS1, SRP14, TAOK1, TCEA1, TM9SF2, TMC6, TMEM258, TRAPPC10, WASHC4, ZNHIT6
Column: 41698_2025_1236_MOESM1_ESM.pdf-858-RBM6

Genes (35): ASCC2, ATRX, B4GALT1, BBLN, CBX1, COMMD4, DIS3, DOCK2, ECH1, EIF4EBP2, H2AX, H2AZ2, HUWE1, ING3, IRAK4, ITPR1, KLF13, NDUFB1, NUP98, PEX39, PTPRA, RAB1A, RAB27A, RALBP1, RBM28, RPL17, SLC5A3, SNRPB2, SPPL2A, SYNJ2, TRMT112, UBE2J1, UTRN, VASP, ZPR1
Column: 41698_2025_1236_MOESM1_ESM.pdf-859-RBX1

Genes (34): ATP5F1B, ATP5MC1, ATXN2, BCCIP, BEX2, C12orf76, CD99, CDC42SE2, CMPK1, DDX27, ENSA, GLUD1, GNA13, IRF4, KDM5B, KLC1, KRIT1, KRR1, MAP3K4, NAPA, NCOR2, NDUFS2, PAF1, PFDN2, RAB29, RAB5IF, SEMA4D, SPSB3, SRSF5, STIP1, TM2D3, UBN1, XRN2, ZFAND6
Column: 41698_2025_1236_MOESM1_ESM.pdf-860-PFDN6

Genes (36): BRD1, CCDC6, CUTC, DGKA, DHX36, DNM1L, DOCK10, ECHDC2, ESF1, FRMD4B, GNAI3, GUK1, HNRNPM, LMAN1, MRPL20, NCOA2, NFATC1, NFKBIZ, ORMDL2, OTUB1, PGLS, PLK3, POLR2H, PPP1R15B, PRDX3, RUNX1, SGTB, SH3YL1, SLC25A5, TGFBR2, TGIF1, TRIM8, USP33, VKORC1, YIPF4, ZBED11
Column: 41698_2025_1236_MOESM1_ESM.pdf-861-MAP4

Genes (33): ABRACL, AEBP2, ARFGAP3, ARHGAP15, ATXN2L, CD84, CORO1A, DHX9, ERLEC1, HM13, IFI27L2, IMP3, LASP1, LBH, LCP2, LMAN2, MAPRE1, METTL26, MRPL13, NCBP2AS2, PCID2, PCNX4, PPT1, PSMD11, RAB21, SDF2L1, SORL1, SSB, TIMM8B, UBE2Q2, UBE3A, UQCRQ, ZBTB35
Column: 41698_2025_1236_MOESM1_ESM.pdf-862-VEGFB

Genes (33): BIN2, BUB3, CCDC186, CD3G, CHD4, CNOT4, CTBP1, DYRK1A, ESD, GAPVD1, GCHFR, JOSD2, KLF12, LAX1, LPIN2, LSM10, MED4, MPHOSPH8, PDAP1, PHACTR2, PNKP, PPP4R3A, PRRC2B, SKIC3, SLFN5, TMA16, TRIP12, UBR4, UBXN7, VPS35, WASHC3, WDR70, ZCCHC17
Column: 41698_2025_1236_MOESM1_ESM.pdf-863-ZNF830

Genes (36): ADK, AKAP7, API5, ATP6V0E1, BTG3, CDC123, COQ7, DSTN, EIF2S3, G3BP2, GTF2I, HABP4, HLA-DPB1, HNRNPD, ICAM2, INO80, LAMTOR4, LARS1, MFF, NFATC2, PGAM1, PIGP, PREX1, PTBP1, RBM3, RPN1, SELPLG, SLC75A1, SNTB2, STARD7, SUPT6H, TNFSF12, UPF2, UPP1, UTP18, VPS37B
Column: 41698_2025_1236_MOESM1_ESM.pdf-864-MAN1A2

Genes (35): ABRAXAS1, ACAA2, AKAP8L, ASCC3, AZIN1, BRAF, CAND1, COPS2, CTSD, DNAJC21, EIF2AK2, GRAP2, IFT57, KDM5A, LEF1, MAT2A, MICOS13, MORC3, MRPS11, MSL2, MTF2, NCK1, PSMD14, PUM3, RANBP2, RBBP4, RPN2, SDCBP, SRP54, SSRP1, TIA1, TIMM10, TRA2A, UBQLN1, UQCC5
Column: 41698_2025_1236_MOESM1_ESM.pdf-865-PURB

Genes (34): AGO3, ARCN1, BCLAF1, BUD23, CDC40, CDKN1B, CEP290, CYC1, DCUN1D1, DGCR6L, DNM2, ELMO1, GNAI2, GRSF1, HIF1A, MAP4K4, NAP1L1, NCOA4, NEDD9, NIP7, NOP14, NUP107, PHB1, POLR1H, PSMD6, RAD23A, SC5D, SENP7, SLC2A4RG, SRPRA, STX5, TASOR, TIMM17A, UBE2Z
Column: 41698_2025_1236_MOESM1_ESM.pdf-866-BAG5

Genes (36): AGFG1, AHCTF1, AKAP8, BLOC1S2, BTN3A2, CAPZA2, DBI, DYNLRB1, ERICH1, EXOSC1, FLT3LG, GATAD2A, GRHPR, GSTO1, LAP3, LLPH, LPIN1, MAP7D1, MARCKSL1, MGAT4A, MYO5A, NDUFA12, PLEKHO1, PTGER4, RASA3, SPG11, SRP19, STK16, THAP5, TMEM126B, TMEM245, TRIM52, TTC19, UQCRC2, ZNF791, ZZEF1
Column: 41698_2025_1236_MOESM1_ESM.pdf-867-CHTOP

Genes (35): ABI1, ACOT13, ATP6V0B, C16orf54, CCNK, CLSTN1, COMMD3, DNAJC8, ERP44, IMMT, IRAG2, ISY1, JADE2, LARP7, MIDEAS, MRPL11, NARF, NSUN6, NUDT21, OSBPL8, PAPOLA, PSMB4, SHFL, SPAG7, STXBP3, SURF2, TBCB, TBL1X, TNRC6C, WAPL, WASF2, WDFY2, ZBTB38, ZCCHC10, ZFP36L2
Column: 41698_2025_1236_MOESM1_ESM.pdf-868-RAB8A

Genes (35): ANKH, ARFGEF1, ATP6V0D1, BBX, BCL11B, CDC50A, CENPC, COA3, CREBRF, CRIPT, CYB5B, FKBP5, H1-4, HECA, IFRD1, JADE1, LSM7, MRPL14, MT1X, NUDT5, PASK, PPP1R14B, PPP3CC, PPWD1, PRKCQ, RC3H1, SH3GLB1, SMNDC1, STAT5A, STRAP, SYNRG, TIAM1, VPS51, ZFAND1, ZNF32
Column: 41698_2025_1236_MOESM1_ESM.pdf-869-PIN4

Genes (36): AQP3, ARHGAP45, ASXL1, ATOSA, C6orf89, CCDC14, CD2BP2, CERT1, CHMP1B, COX5A, DDX39A, DEAF1, ECI2, EMC4, FLOT2, GATA3, IWS1, LAGE3, LCMT1, MARK2, MDM4, NAA38, NAE1, NAF1, PDCD6IP, PEBP1, PSME3IP1, RAB11FIP1, RBMS1, RNF13, SIRT7, SLC8B1, TMF1, TNRC6A, TPR, TSPYL2
Column: 41698_2025_1236_MOESM1_ESM.pdf-870-ARL1

Genes (34): ACADVL, AK6, ANKRD26, APH1A, CD40LG, CDC42SE1, CDK5RAP2, EP300, FAM120AOS, HAPSTR1, HDIP1, ISG20L2, KLHL36, LSM4, MRPS18C, NCOR1, NMT1, NUDT4, PDCD10, PPP2R1A, PUF60, PYM1, RASGEF1B, SAFB2, SNW1, STOML2, TMEM156, TRAPPC2L, XIAP, YY1, ZCCHC7, ZMYND8, ZNF101, ZNF451
Column: 41698_2025_1236_MOESM1_ESM.pdf-871-TP53TG1

Genes (36): AKAP17A, APEX1, ARID2, ATP6V0E2, CDC73, CERS6, CFAP298, CLTA, COXFA4, DBF4, ELK4, FDPS, FUNDC2, GABPB1, HSPA4, JAK3, KGD4, KMT2C, LAMTOR2, MBP, MLLT6, MRPS30, NOL11, PCNA, PPM1A, PRELID3B, PTTG1, RTF2, SUPT4H1, TRPM7, TSSC4, TUBA4A, VPS4A, ZC3H8, ZNF106, ZNF708
Column: 41698_2025_1236_MOESM1_ESM.pdf-872-REV3L

Genes (36): ANXA2R, ARFRP1, BRD7, CAPNS1, CCDC124, CD226, DDX23, ELOC, EPB41, FAM53C, GSTK1, IDH2, ISCA2, KIAA0319L, LPAR2, LY9, MAP3K12, NPC2, NR3C1, POLR1D, POLR2C, PPP6R2, PRH1, PRMT9, PSMD7, RBM12, RER1, RYK, SS18, STAG1, TMED10, TRAPPC1, UQCC2, WDR82, XRN1, ZNRF2
Column: 41698_2025_1236_MOESM1_ESM.pdf-873-SYTL1

Genes (36): ANKRD13A, AP2B1, ASNSD1, ASXL2, BAZ2A, BIRC2, CDK11B, COX6B1, CRCP, CSGALNACT2, CUTA, ENTPD4, FBXO11, GINM1, GPATCH4, LRCH4, MBIP, MPPE1, NAP1L4, NT5C3A, PDCD7, PHF12, PPID, PPP4C, RAB11B, RBBP6, SIPA1, SLC35E1, SURF1, TECR, TIAL1, TMOD3, TOP2B, TXNL4A, UBTF, VDAC3
Column: 41698_2025_1236_MOESM1_ESM.pdf-874-TBC1D5

Genes (34): A1BG, ACBD3, AP3M2, ARF5, BIRC6, C1GALT1, COA8, DCP1A, DNAJC19, FIP1L1, GGNBP2, H1-2, IFI6, MBD5, METTL23, MRPL18, MRPL34, NCBP3, NLRC5, PLGRKT, PRKCB, PRKCSH, RNF181, SDAD1, SDHAF2, SLC25A26, SNRPE, SOS1, TC2N, TOMM40, UBLCP1, UCHL5, ZFX, ZNF675
Column: 41698_2025_1236_MOESM1_ESM.pdf-875-BRI3

Genes (35): ACAA1, ALYREF, BIN1, CD164, CHCHD2, CNIH1, CUL1, CYBC1, DDX52, EVI2B, FAM13B, FBXL3, GSK3B, IGBP1, KRCC1, LAMTOR5, MED15, MIS18BP1, MPHOSPH10, NDEL1, PLEKHB2, POU2F2, PPA1, SEC62, SERTAD1, SNRPA, SNRPF, SNX3, TMED5, TMEM14B, TMEM203, UQCRH, VAMP8, WAS, ZNF37A
Column: 41698_2025_1236_MOESM1_ESM.pdf-876-HELB

Genes (35): BNIP3L, CCNDBP1, CHURC1, CYFIP2, ETV3, FAM89B, FNDC3A, GPBP1L1, GTF3C6, HADHA, MACROH2A1, MTRFR, NARS1, NDUFA9, OGDH, OS9, PDS5A, PPP2R2A, RANBP9, RNF126, RPAIN, RRP36, RTRAF, SCNM1, SF3B2, SFT2D1, SNRPC, SP3, TMEM248, TMEM87A, URI1, USP7, YWHAQ, ZDHHC20, ZNF280D
Column: 41698_2025_1236_MOESM1_ESM.pdf-877-SREK1IP1

Genes (35): ACBD6, ANKLE2, APBB1IP, ATF6B, AURKAIP1, CHD8, CHIC2, CMIP, CSNK2B, CWC22, ERAP2, GARRE1, GRIPAP1, HERC4, HIPK3, IFNAR1, KIF20B, MAGED2, MAZ, MRPS12, NDUFA10, NPEPPS, OARD1, POLR2F, RANBP1, RPL22L1, SELENOH, SH3BP5, SLC16A1, SNAPC5, TMEM219, TRAF3IP3, UBE2D2, UBR2, ZNF770
Column: 41698_2025_1236_MOESM1_ESM.pdf-878-NDUFC1

Genes (33): ACAT2, ALG13, ANAPC11, BCL7C, COPB2, COPE, COX11, CPSF6, CREBBP, DNAJC15, DNTTIP2, ELAVL1, FYN, GK, IFT25, KMT5B, MT-ND4L, POLR2A, RAB14, RDH14, SFT2D2, SIKE1, SLC2A3, SLC35H1, SMIM12, SP140L, SPN, SRSF8, TCERG1, TMBIM4, WDR1, ZNF75A, ZNHIT3
Column: 41698_2025_1236_MOESM1_ESM.pdf-879-UBE2G1

Genes (32): AKNA, AQR, ATG2A, BLOC1S4, BRK1, C15orf40, CCDC25, CCDC59, CD247, EIF4H, FAM174C, HBS1L, INPP4A, ISCA1, LSM12, MAP4K2, MBD2, MORF4L2, MRPL16, MRPS5, OXLD1, PCSK7, PIN1, RETREG1, RSF1, SEC11C, SPEN, TAF1, TMX1, UHMK1, UQCRC1, ZBTB20
Column: 41698_2025_1236_MOESM1_ESM.pdf-880-TOR1AIP1

Genes (36): AHCYL1, AKR7A2, ARF6, ATP6V1E1, CTSB, DCAF7, DENND1C, DYNC1LI2, E2F4, EEA1, EIF4E2, EPC1, FDFT1, GNPTAB, HDGF, HNRNPF, ILF3, KPNB1, LENG8, MECP2, MRPS7, PARK7, PDCD2, PHF20L1, PPIG, RAP1GDS1, RBIS, RECQL, RNF167, RRS1, RSBN1L, SAT2, SLC25A11, SPATA13, TSC2, ZBTB11
Column: 41698_2025_1236_MOESM1_ESM.pdf-881-GLRX

Genes (35): ARPC5L, ATP5MC3, CHCHD7, CHD9, CHMP2A, COIL, DNAJC4, EDRF1, EIF2AK1, ERO1B, H4C3, ITPR2, LONP2, MITD1, MRPL36, MTIF3, MTLN, NAA16, NCK2, PHIP, PHTF2, POLR2B, SENP6, SNU13, STK10, SUPT5H, TIGIT, TLK2, TM2D1, TMEM106B, TOR1AIP2, TRAF5, TRAPPC6A, TSG101, VBP1
Column: 41698_2025_1236_MOESM1_ESM.pdf-882-RNASEH2C

Genes (36): AHI1, ATP5MJ, CFAP36, CHD1, CNIH4, CREB1, CSNK1A1, CSNK1D, CYSLTR1, DERL2, FBXO21, FIS1, GPATCH8, KPNA4, KRTCAP2, LIX1L, MAP3K1, MOAP1, NDUFB11, PDHB, PKM, PPP6R1, RAB18, RABL6, SETD5, SMC1A, SMIM20, TBC1D10C, TENT2, TFG, TMED9, TRIM14, USP34, USP36, WDR48, ZNF274
Column: 41698_2025_1236_MOESM1_ESM.pdf-883-TNPO1

Genes (36): ANKRD36C, ARHGAP25, ATF6, BOLA3, C9orf78, CGGBP1, CLK4, COA4, DDOST, DHX15, EIF4A2, FBLN7, FUBP1, GTF2F1, HIPK2, IMP4, LSM8, MAN2A1, MGMT, MTREX, NFATC2IP, PBDC1, PITHD1, POLR2I, PSMC2, RTN3, SIK3, SMURF2, SNAP23, TCEAL8, THRAP3, TIMM17B, TMED2, TSLIG2, VPS36, WDR83OS
Column: 41698_2025_1236_MOESM1_ESM.pdf-884-RNF168

Genes (33): ASB8, ATG12, BCAP31, CCDC47, CLDND1, COX8A, DAD1, DDX1, DEGS1, ERO1A, GCC2, H1-3, HSPB1, IL6R, KPNA6, LEPROT, LTN1, MDH1, NAAA, NDUFS8, OTUD5, PTPN4, RAB10, RALA, RHBDD2, RRP7A, SCML1, SIN3A, SMIM7, TFF3, TP53INP1, XRCC6, YIPF6
Column: 41698_2025_1236_MOESM1_ESM.pdf-885-NBR1

Genes (36): AFG3L2, CCDC91, CCT2, CEP95, CHD6, CMTM8, COPS6, DENND6A, DIDO1, EEF1E1, ELOF1, EPRS1, FBRS, GNG5, GRB2, HNRNPR, KPNA1, LSM5, MFNG, MRPS35, NDUFB6, NELL2, PGM2L1, POLR2G, RAB9A, RRP1B, SCFD1, SIPA1L1, SYPL1, TMEM134, TRIM4, TTPAL, TUSC2, TYW3, USP10, ZNF276
Column: 41698_2025_1236_MOESM1_ESM.pdf-886-NDUFS7

Genes (36): AKT2, ARHGAP5, BST2, CCM2, CKAP2, CLPTM1L, DPP8, DPY30, FKBP2, GON4L, GRAMD1A, HMOX2, HNRNPA3, IER3IP1, ITGA4, KAT8, LCOR, MEA1, MIEN1, MRPS33, MT-ND6, POLR1E, PPP2CA, PRKAA1, PSIP1, PTPN6, RABEP1, RALGDS, RPRD2, SLU7, SNRPA1, TMEM154, TMUB1, UBR5, USP3, ZFPM1
Column: 41698_2025_1236_MOESM1_ESM.pdf-887-DDA1

Genes (35): ACTR10, ADD1, AIF1, ARHGAP30, ATP2A3, CCNL2, CDK12, CDK13, CHMP3, CHRAC1, EIF4A1, ESCO1, ETV6, EZH1, FBXW7, FOXN2, FRG1, GATAD2B, HP1BP3, LARP1, LEO1, MX2, NDUFS4, NT5DC1, NXT1, PRKX, RBMX2, SASH3, SBNO1, SF3A1, TNRC6B, U2SURP, UFL1, ZBTB25, ZKSCAN1
Column: 41698_2025_1236_MOESM1_ESM.pdf-888-EP400

Genes (35): ACAT1, ADNP, ANGEL2, ANP32E, AP1G1, ATRAID, CCT8, CDS2, CSK, CSRNP1, CTDNEP1, DHPS, DPH5, ETFB, GIT2, GLTP, GMPS, GSDMD, HIVEP2, IRF3, LYPLA1, MINDY2, MYLIP, MYSM1, NDUFAF2, NUDC, PDXK, POP5, RNH1, RPL23, SAMM50, SP140, TMEM183A, TRIM28, UBE2E3
Column: 41698_2025_1236_MOESM1_ESM.pdf-889-RFC1

Genes (36): AKR1A1, C3orf38, CRBN, CTLA4, DDX18, DIP2A, DUT, FAM53B, FNTA, HERC1, HPRT1, HYCC2, IPCEF1, IRF9, LAT, MCRIP1, MPG, MRPL28, NDUFAF8, NUCKS1, OXCT1, PUS7L, RFTN1, RHOH, RNF138, RRAGA, RTCA, SCAMP2, SKP1, STK38, STUB1, SUN2, TESPA1, TTF1, TUFM, U2AF2
Column: 41698_2025_1236_MOESM1_ESM.pdf-890-AC118549_1

Genes (36): AP1S2, CHCHD10, CHMP2B, CNPPD1, COMMD1, COPS3, CTDSPL2, DDB2, DMTF1, ETNK1, EXOSC8, HDAC1, HSD17B12, ITGAL, MDFIC, METTL8, NAA10, NIFK, NMRK1, NSRP1, NUDCD3, PFKP, RBBP7, SAMD4B, SELENOT, SLC44A2, SRI, STMN1, SVIP, TMEM147, UBAP2L, YJU2B, ZC3H7A, ZFR, ZNF428, ZNF652
Column: 41698_2025_1236_MOESM1_ESM.pdf-891-PSTPIP1

Genes (35): ASH1L, CNPY3, CPNE3, DLD, FAM111A, GLO1, GOLGA8A, HERPUD2, KAT7, LTAP1, MAP2K1, MLX, MRPL51, MRPL52, MRPS16, MTMR6, NOL8, NR4A1, PCIF1, POLR2K, PPIP5K2, PSEN1, PSMB2, PTCD3, PYHIN1, RBM26, RNASEH2B, RPAP2, SREK1, SS18L2, TOMM5, TPP2, TRAF1, UBR1, ZNF831
Column: 41698_2025_1236_MOESM1_ESM.pdf-892-POLR2E

Genes (35): APOBEC3G, CRTC3, CTBS, DHX29, DPM3, EPS15, FHIP2A, HADHB, IMPDH2, IP6K2, KIDINS220, LSM1, MAPK1, METTL5, MTPN, NDUFV1, NOC2L, NT5C, NUCB1, PEX2, PPCS, PSME4, RBCK1, RC3H2, RRP15, ST6GAL1, STIM1, SYS1, TAF12, THADA, TMX3, TOPORS, UROS, VOPP1, ZNF92
Column: 41698_2025_1236_MOESM1_ESM.pdf-893-MGST3

Paper: PMC12816669 (part 2 of 6)
